Source: Rummagene, which extracts columns of genes from supplementary tables. Genes are given as human symbols even where the study used another organism, and not in the table's order.

Genes (1198): AARS1, ABCD3, ABCE1, ABCF1, ABCF2, ABI1, ABL1, ABLIM1, ACACA, ACADVL, ACAP2, ACOT7, ACOT9, ACSL3, ACTB, ACTBL2, ACTG1, ACTN4, ACTR1A, ACTR2, ACTR3, ADAM10, ADH1C, ADK, ADRM1, AGAP3, AGPAT5, AHNAK, AHSA1, AHSG, AIFM1, AIMP1, AKAP11, AKAP8L, AKAP9, AKR1A1, AKT1, ALDH1A3, ALDH3A2, ALDOC, AMY1A, AMY2A, AMY2B, ANKRD28, ANKS1A, ANKS1B, ANXA1, ANXA2, ANXA3, ANXA5, ANXA6, AP1G1, AP2A1, AP2A2, AP2B1, AP2M1, AP2S1, AP3B1, AP3D1, AP3M1, APOBEC3C, APOBEC3F, ARAF, ARAP1, ARAP3, ARCN1, ARF4, ARGLU1, ARHGAP17, ARHGAP32, ARHGAP42, ARHGAP45, ARHGDIA, ARHGEF19, ARHGEF35, ARHGEF5, ARHGEF6, ARHGEF7, ARL1, ARPC1A, ARPC1B, ARPC2, ARPC3, ARPC4, ARPC5, ARPC5L, ASAP1, ASAP2, ATAD3A, ATAD3B, ATIC, ATP1A1, ATP1B3, ATP2A2, ATP5F1A, ATP5F1B, ATP5F1D, ATP5F1E, ATP5IF1, ATP5ME, ATP5MF, ATP5MG, ATP5MJ, ATP5MK, ATP5PB, ATP5PD, ATP5PF, ATP5PO, ATP6V0A1, ATP6V1A, AXL, B4GALT5, BAD, BAG2, BCAP31, BCAR1, BCAR3, BCL2L1, BCLAF1, BDH1, BIRC6, BLK, BMS1, BMX, BOLA2, BRAF, BRCC3, BRIX1, C1QBP, C1orf35, CAD, CALM1, CALU, CAMK2A, CAMK2D, CAMK2G, CAMSAP3, CANX, CAPN1, CAPNS1, CAPZA1, CAPZA2, CAPZB, CARMIL1, CASP9, CAT, CAV1, CAV2, CAVIN1, CAVIN3, CBL, CBLB, CCAR1, CCAR2, CCDC6, CCP110, CCT2, CCT3, CCT4, CCT5, CCT6A, CCT7, CCT8, CD151, CD2AP, CD2BP2, CD44, CD9, CDC37, CDC42, CDC42BPG, CDC42EP1, CDC42SE2, CDC73, CDCP1, CDH1, CDH3, CDK1, CDK11A, CDK11B, CDK9, CEP89, CEPT1, CFL1, CHAF1B, CHCHD4, CHD1, CHD4, CHEK1, CHERP, CHPF, CHUK, CKAP5, CKB, CLIC1, CLNS1A, CLTC, CMPK1, CNBP, CNP, COP1, COPA, COQ6, CORO1B, CORO1C, CORO2A, COTL1, COX4I1, COX5A, COX6B1, COX6C, COX7A2, COXFA4, CPSF3, CPT1A, CRABP2, CRIP1, CRK, CRKL, CS, CSK, CSNK1A1, CSNK1A1L, CSNK2A1, CSNK2B, CTNNA1, CTNNA2, CTNNB1, CTR9, CTTN, CWC25, CYB5B, CYB5R1, CYC1, CYCS, CYFIP1, DBN1, DCAF1, DCAF7, DCAF8, DCP1A, DCP2, DDA1, DDB1, DDX10, DDX17, DDX21, DDX23, DDX24, DDX39B, DDX41, DDX42, DDX46, DDX47, DDX6, DECR1, DENND4C, DHCR24, DHCR7, DHPS, DHX15, DHX29, DHX30, DHX38, DHX9, DIABLO, DLG1, DLST, DNAJA1, DNAJA2, DNAJA3, DNAJB1, DNAJB11, DNAJC10, DNM1, DNM2, DNM3, DNMBP, DOCK1, DOCK4, DOCK5, DOK2, DOLPP1, DPM1, DPP7, DSG1, DSG2, DSP, DSTN, DUSP1, DUSP4, DUSP6, DUSP9, DYNC1H1, EBNA1BP2, ECH1, EDC3, EDC4, EEF1A1, EEF1B2, EEF1G, EEF2, EFHD2, EFTUD2, EGFR, EIF1AX, EIF1AY, EIF2S1, EIF2S2, EIF3A, EIF3B, EIF3C, EIF3CL, EIF3E, EIF3F, EIF3G, EIF3H, EIF3I, EIF3K, EIF3L, EIF3M, EIF4A1, EIF4A3, EIF4B, EIF6, ELAVL1, ELK1, ELK4, ELMO2, ELMO3, ELOB, ELOC, EMD, EML3, EPCAM, EPHA2, EPN3, EPS15, ERBIN, ERC1, ERCC2, ERF, ERH, ERLIN1, ERLIN2, ERRFI1, ESD, ETF1, ETV3, EXOSC1, EXOSC3, EXOSC8, EZR, FAM117B, FAM120A, FANCD2, FANCI, FAR1, FASN, FAT1, FBL, FBXO2, FDPS, FGFR1, FGR, FKBP5, FLII, FLNA, FNTA, FTSJ3, FUS, FXR1, FXR2, FYN, G3BP1, G3BP2, G6PD, GAA, GAB1, GAB2, GAK, GAREM1, GCC2, GCN1, GDF15, GDI1, GDI2, GEMIN4, GIT1, GIT2, GLG1, GMPPA, GNAI1, GNAI2, GNB1, GNB2, GNL3, GOPC, GPS2, GPX8, GRAMD4, GRB10, GRB2, GRB7, GRHPR, GRN, GRWD1, GSN, GSTO1, GSTP1, GTF2F1, GYS1, H1-0, H1-10, H1-2, H1-3, H1-4, H2AC11, H2AC12, H2AC14, H2AC18, H2AC20, H2AC25, H2AC4, H2AC6, H2AC7, H2AJ, H2BC11, H2BC12, H2BC12L, H2BC13, H2BC14, H2BC15, H2BC18, H2BC21, H2BC3, H2BC5, H2BC9, H3-3A, H3-4, H3-5, H3C1, H3C15, H4C1, HACD3, HADHA, HADHB, HAT1, HCK, HDAC1, HDAC2, HDGF, HIGD1A, HIGD1C, HINT2, HLA-A, HLA-B, HLA-C, HM13, HMGA1, HMGB1, HMGB3, HMMR, HNRNPA0, HNRNPA1, HNRNPA1L2, HNRNPA2B1, HNRNPA3, HNRNPC, HNRNPCL1, HNRNPDL, HNRNPF, HNRNPL, HNRNPM, HNRNPR, HNRNPU, HOOK2, HPX, HSD17B12, HSDL2, HSP90AA1, HSP90AB1, HSP90B1, HSPA1A, HSPA1B, HSPA4, HSPA4L, HSPA5, HSPA6, HSPA8, HSPA9, HSPB1, HSPBP1, HSPD1, HSPE1, HSPH1, HUWE1, HYOU1, IARS2, ICMT, IDH1, IER3IP1, IKBKG, ILF2, ILF3, ILK, IMMT, IPO4, IPO8, IPO9, IQGAP1, IQGAP2, ISG15, ITGA2, ITGA3, ITPR3, ITPRID2, ITSN2, IVNS1ABP, JAK1, JUP, KANK1, KANK2, KARS1, KCTD5, KDELR1, KDM1A, KEAP1, KHDRBS1, KIAA2013, KLF11, KRAS, KRT2, KSR1, LAD1, LAMTOR3, LAP3, LBR, LCK, LEMD2, LEMD3, LEO1, LIMA1, LIN7C, LLGL1, LLGL2, LMAN2, LMNA, LPIN1, LPP, LRPPRC, LRRK1, LTBP1, LUC7L, LUC7L2, LYN, LZTS2, MAD2L1, MAGEB2, MAGT1, MAP2K1, MAP2K2, MAP2K3, MAP2K5, MAP3K14, MAP3K2, MAP3K5, MAP3K6, MAP3K7, MAP4, MAP4K1, MAPK1, MAPK14, MAPK3, MAPK7, MAPK8, MAPKAPK2, MAPKAPK3, MAPRE1, MARCKS, MARCKSL1, MAT2A, MBP, MCU, MEPCE, MGST1, MGST3, MICALL1, MKNK1, MLF2, MMS19, MOB2, MPP7, MRPL10, MRPL11, MRPL12, MRPL15, MRPL16, MRPL18, MRPL2, MRPL22, MRPL23, MRPL24, MRPL28, MRPL3, MRPL32, MRPL38, MRPL39, MRPL4, MRPL42, MRPL43, MRPL44, MRPL45, MRPL47, MRPL49, MRPL50, MRPL53, MRPS12, MRPS14, MRPS15, MRPS17, MRPS18A, MRPS2, MRPS21, MRPS22, MRPS23, MRPS26, MRPS27, MRPS28, MRPS31, MRPS33, MRPS34, MRPS35, MRPS5, MRPS6, MRPS7, MRTFA, MRTFB, MRTO4, MSH2, MT-CO1, MT-CO2, MTA1, MTA2, MTHFD1, MTMR14, MTNR1B, MTO1, MTUS1, MVP, MYBBP1A, MYCBP, MYLK, MYLK2, MYO1B, MYO1C, MYO1D, MYO5A, MYO5B, MYO5C, MYO6, MZT1, MZT2B, NAP1L1, NAP1L4, NCBP1, NCK1, NCK2, NCKAP1, NCLN, NEDD4L, NEDD8, NEMF, NES, NF2, NFKB2, NHSL1, NHSL3, NIPSNAP1, NIPSNAP2, NKAP, NKAPL, NME1, NME2, NOC2L, NOLC1, NONO, NPEPPS, NPM1, NPM3, NQO1, NRAS, NT5C2, NUBP2, NUCLEOLIN, NUDC, NUP188, NXF1, OBI1, OGA, OTUB1, OTUD4, P4HB, PABPC1, PABPC3, PABPC4, PABPN1, PAF1, PAFAH1B2, PAFAH1B3, PAK1, PAK2, PAK6, PAPSS1, PARD3, PARD6B, PARD6G, PARP1, PCBP1, PCK2, PDAP1, PDCD2L, PDCD4, PDCL3, PDHB, PDLIM7, PDP1, PDPK1, PEAK1, PEBP1, PFDN1, PFDN2, PFDN4, PFDN5, PFDN6, PFKFB3, PGAM5, PGD, PGGT1B, PGK1, PHACTR4, PHB1, PHB2, PHLDA2, PHLDB3, PIK3AP1, PIK3C2B, PIK3CB, PIK3R2, PKM, PKP1, PKP3, PLAU, PLEC, PLOD1, PLPBP, POLD1, POLR2B, POLR2L, POLRMT, POP1, POR, PPFIBP1, PPHLN1, PPIA, PPID, PPL, PPM1A, PPM1B, PPM1G, PPOX, PPP1CA, PPP2CA, PPP2CB, PPP2R1A, PPP2R2A, PPP2R2D, PPP2R5C, PPP2R5E, PPP4C, PPP4R1, PPP6C, PPP6R1, PPP6R3, PRAG1, PRDX1, PRDX2, PRDX6, PRKAA1, PRKACA, PRKACB, PRKAR1A, PRKAR1B, PRKCA, PRKCB, PRKCD, PRKCE, PRKCG, PRKCI, PRKCZ, PRKD1, PRKDC, PRMT1, PRMT5, PRNP, PROCR, PRPF19, PRPF31, PRPF6, PRPF8, PRPS1, PRPS2, PRPSAP1, PRPSAP2, PRR5, PSAT1, PSMC1, PSMC2, PSMC3, PSMC4, PSMC5, PSMC6, PSMD11, PSMD14, PSMD3, PSME2, PSME3, PSTPIP2, PTBP1, PTCD3, PTDSS1, PTGES3, PTK2, PTK6, PTK7, PTPN1, PTPN12, PTPN6, PTPRA, PTPRR, PTS, PXN, PYCR1, PYCR2, QPCTL, RAB18, RAB1B, RAB35, RAB5A, RAB5C, RAC1, RAF1, RALA, RALB, RALBP1, RAN, RANBP10, RANBP2, RAP1GDS1, RAPGEF1, RARS1, RASA1, RB1CC1, RBBP4, RBBP7, RBFOX1, RBFOX2, RBFOX3, RBM10, RBM17, RBM28, RBMX, RBMXL1, RBMXL2, RCC2, RCL1, RCN1, RCN2, RDH11, REEP5, REPS1, RGS12, RHOA, RHOC, RHPN1, RIN1, RIOK3, RIPK1, RNF213, RNGTT, RNPEP, RP9, RPL10, RPL10A, RPL10L, RPL11, RPL12, RPL13, RPL13A, RPL14, RPL15, RPL18, RPL18A, RPL19, RPL21, RPL22, RPL23, RPL23A, RPL24, RPL26, RPL27, RPL27A, RPL28, RPL29, RPL3, RPL30, RPL32, RPL34, RPL35, RPL35A, RPL36, RPL36A, RPL36AL, RPL37, RPL37A, RPL38, RPL39, RPL4, RPL5, RPL6, RPL7, RPL7A, RPL8, RPL9, RPLP0, RPLP1, RPLP2, RPN1, RPN2, RPS11, RPS13, RPS18, RPS20, RPS21, RPS26, RPS27, RPS27A, RPS6KA1, RPS6KA2, RPS6KA3, RPS6KA4, RRBP1, RRP15, RTKN2, S100A4, S100A6, SACK1D, SACK1H, SAFB, SAPCD2, SART1, SART3, SCO1, SCRIB, SCYL2, SDC1, SDC4, SEC16A, SEC23B, SEC24A, SEC61A1, SEC61A2, SEC61B, SEPTIN7, SEPTIN9, SERPINH1, SET, SF3A1, SF3A2, SF3A3, SF3B1, SF3B2, SF3B3, SFN, SFPQ, SGPL1, SH2D3C, SH3BGRL, SH3BP1, SH3GL3, SH3KBP1, SHC1, SHMT2, SHOC2, SKIC8, SKP1, SLAIN2, SLC16A1, SLC16A3, SLC25A1, SLC25A10, SLC25A11, SLC25A18, SLC25A22, SLC25A3, SLC25A4, SLC25A5, SLC25A6, SLC2A1, SLC35G1, SLC39A7, SLC3A2, SLC7A5, SLIRP, SMARCA1, SMARCA5, SMARCC2, SMN1, SMPDL3B, SNCA, SNRNP200, SNRNP40, SNRPB, SNRPD1, SNRPD2, SNRPD3, SNRPN, SOCS1, SOS1, SOS2, SPIN1, SPTAN1, SPTLC1, SQSTM1, SRBD1, SRC, SRP19, SRRM2, SRSF2, SRSF4, SRSF6, SRSF7, SSR1, SSR4, ST14, STAT1, STIP1, STK38, STK38L, STK39, STT3A, SUB1, SUGT1, SUN2, SURF4, SVIL, SYNJ2, TAMM41, TANC2, TBC1D7, TBCA, TCF25, TCP1, TECR, TELO2, TFAM, TFB1M, THAP11, THEM6, THRAP3, TIMM13, TIMM44, TIMM50, TIMM9, TJP2, TLN1, TM9SF3, TMA7, TMED1, TMED10, TMED4, TMED5, TMEM160, TMEM161A, TMEM33, TMEM43, TMOD3, TMPO, TNK2, TNS3, TOMM22, TOMM34, TOP1, TPI1, TPM3, TPP1, TPP2, TPT1, TRAF2, TRAF3, TRIM21, TRIM25, TRIM26, TRIM27, TRIM28, TRIM72, TRIP13, TRIP6, TSEN34, TSG101, TTC17, TTLL12, TUBA1A, TUBA1B, TUBA1C, TUBA3C, TUBA3E, TUBA4A, TUBB, TUBB2A, TUBB2B, TUBB3, TUBB4A, TUBB4B, TUBB6, TUBB8, TUBG1, TUBG2, TUBGCP2, TUBGCP3, TUBGCP4, TUFM, TVP23B, TWF1, TXNDC12, U2SURP, UBA1, UBA52, UBB, UBC, UBE2N, UBE2NL, UBE2O, UBXN1, UHRF1, UPF1, UQCR10, UQCRH, UQCRQ, USP10, USP11, USP15, USP24, USP27X, USP34, USP5, USP7, USP9X, USP9Y, VAPA, VAT1, VAV1, VBP1, VCL, VCP, VDAC1, VDAC2, VPS29, VPS37B, WARS1, WASF1, WASF2, WASL, WDR1, WDR13, WDR26, WDR6, WDR77, WIPF2, WIPF3, WWC1, XRCC5, YES1, YTHDF2, YTHDF3, YWHAB, YWHAE, YWHAG, YWHAH, YWHAQ, YWHAZ, ZC3HC1, ZNF638, ZNG1A, ZNG1B, ZNG1E, ZNG1F, ZYX
Column: 41467_2019_14224_MOESM6_ESM.xlsx-mtKRAS_Lo_interactions-Unnamed_2
Caption: EGFRNetmtKRAS-Hi and EGFRNetmtKRAS-Lo consist of 316**2**  Supplementary Data 2

Genes (47): ABI1, AKT1, ARAF, AXL, BAD, BLK, BMX, BRAF, CAMK2A, CAV1, CAV2, CRK, CSK, DOK2, EGFR, ELK4, FGR, FYN, GRB2, HCK, HDAC1, LCK, MAP2K1, MAP2K2, MAP2K5, MAP3K14, MAPK3, MAPK7, MTA2, NME1, PRKCB, PRKCE, PRKCG, PTK6, PTPN6, PTPRR, RAF1, RALB, RPS6KA1, RPS6KA3, SH3BGRL, SH3KBP1, SNCA, SOCS1, SRC, TNK2, YWHAE
Column: 41467_2019_14224_MOESM16_ESM.xlsx-APMS_mtKRAS-Hi-Unnamed_2
Caption: component proteins were nodes in EGFRNetmtKRAS-Hi and EGFRNetmtKRAS-Lo, respectively (Supplementary Fig. 6, Supplementary Data **12**)  Supplementary Data 12

Genes (43): ABI1, AKT1, ARAF, AXL, BMX, BRAF, CAMK2A, CAV2, CRK, CSK, DUSP6, FGR, FYN, GRB10, HCK, HDAC1, LCK, LYN, MAP2K1, MAP2K2, MAP2K3, MAP2K5, MAP3K14, MAPK3, MAPK7, MTA2, MYLK2, NME1, PRKCB, PTK6, PTPN6, PTPRR, RAB5A, RAF1, RALB, RPS6KA1, RPS6KA3, SH3BGRL, SH3KBP1, SNCA, SOCS1, TNK2, YES1
Column: 41467_2019_14224_MOESM16_ESM.xlsx-APMS_mtKRAS-Lo-Unnamed_2
Caption: component proteins were nodes in EGFRNetmtKRAS-Hi and EGFRNetmtKRAS-Lo, respectively (Supplementary Fig. 6, Supplementary Data **12**)  Supplementary Data 12

Genes (6): EREG, RIT2, TYRO3, ZNF718, ZNF91, ZRANB3
Column: 41467_2019_14224_MOESM11_ESM.xlsx-Discordant_SVs-Gene_refGene
Caption: Supplementary Data 7

Genes (26): ABCC6, ALPP, BMERB1, CEP20, EREG, FOLH1, KRTAP9-7, MARF1, MPV17L, MYH11, NDE1, NOMO3, NPIPA5, NPIPA7, NPIPA8, OR4A5, OR4C12, OR4C13, OR4C46, RIT2, TRIM49B, TRIM64C, XYLT1, ZNF718, ZNF91, ZRANB3
Column: 41467_2019_14224_MOESM11_ESM.xlsx-Genes_in_SVs-ABCC1
Caption: Supplementary Data 7

Genes (11): CEP20, EREG, MARF1, NDE1, NOMO3, NPIPA5, NPIPA7, NPIPA8, XYLT1, ZNF91, ZRANB3
Column: 41467_2019_14224_MOESM11_ESM.xlsx-Genes_in_SVs_Expr-ABCC1
Caption: Supplementary Data 7

Genes (90): ABHD10, AGAP4, ANKRD36B, APOBEC3A, AREG, ARMCX5-GPRASP2, AZI2, BCAS3, BCLAF3, BEX3, C8orf76, CASTOR2, CBR4, CCDC50, CCNQ, CDC42EP3, CENPW, CMC1, CROCC, CSAG2, DENND1B, FAM234A, FAM76B, FARS2, GBE1, GCNA, GPHRB, HLA-DRB1, IMMP2L, INTS6L, KANTR, LYRM4, MAP2K3, MCMBP, MCRIP2, METTL25, METTL26, METTL9, NBDY, NBPF19, NBPF20, NBPF8, NOTCH2NLA, NSMCE2, NSUN6, PALLD, PARG, PHLDB2, PPM1D, PPP3CA, PTPRG, PUDP, PWWP3B, PYCR2, RADX, RCC1L, RPP40, RSRC1, RTL5, RTL8A, RTL8C, SCART1, SEC23IP, SMIM10L2A, SPIDR, SRGAP2B, STK26, STUB1, TBC1D3, TBC1D3B, TBC1D3C, TBC1D3D, TBC1D3E, TBC1D3F, TBC1D3G, TBC1D3H, TBC1D3I, TBC1D3K, TBC1D3L, TCEAL9, TIMM23B, TMEM63A, TRIM5, USP25, VRK2, WASHC2A, WDR36, ZBTB20, ZNF658, ZNG1E
Column: 41467_2019_14224_MOESM12_ESM.xlsx-Discord_Genes_Expressed-NBPF1
Caption: insertions/deletions (InDels), synonymous and nonsynonymous single-nucleotide-variants (SNVs) between the two cell lines (Supplementary Data 6–**8**)  Supplementary Data 8

Genes (83): ABI1, AKT1, ARAF, AXL, BAD, BLK, BMX, BRAF, CAMK2A, CASP9, CAV1, CAV2, CDC42, CRK, CSK, DOK2, DUSP1, DUSP4, DUSP6, EGFR, ELK1, ELK4, FGFR1, FYN, GAB1, GAB2, GRB10, GRB2, GRB7, HCK, HDAC1, LCK, MAP2K1, MAP2K2, MAP2K3, MAP2K5, MAP3K14, MAP4K1, MAPK1, MAPK14, MAPK7, MAPK8, MTA2, MYLK2, NCK1, NME1, NME1-NME2, PAK1, PDPK1, PEBP1, PRKAR1A, PRKCA, PRKCB, PRKCE, PRKCG, PRKCI, PRKCZ, PRKD1, PTK6, PTPN12, PTPN6, PTPRR, PXN, RAB5A, RAC1, RAF1, RALBP1, RASA1, RHOA, RIPK1, RPS6KA3, SH2D3C, SH3BGRL, SH3GL3, SH3KBP1, SHC1, SHOC2, SNCA, SOCS1, SRC, VAV1, YES1, YWHAE
Column: 41467_2019_14224_MOESM9_ESM.xlsx-Rewired_interactions-Unnamed_8
Caption: rewired i.e., prey abundance was significantly different between the two PPINs at P ≤ 0.0**5**  Supplementary Data 5

Genes (730): AARS1, ABCD3, ABCE1, ABCF1, ABLIM1, ACAP2, ACLY, ACOT7, ACSL5, ACTB, ACTBL2, ACTG1, ACTN4, ACTR3, ADAM10, ADAR, ADH1C, ADK, AGK, AGPAT4, AGRN, AHNAK, AHSG, AIFM1, AKAP11, AKAP12, AKAP8L, AKR1A1, AKT1, ALCAM, ALDH18A1, ALDH1A3, ALDH1B1, ANKRD28, ANXA1, ANXA2, ANXA3, ANXA5, ANXA6, AP1G1, AP2A2, AP2M1, AP3B1, AP3D1, AP3M1, AP3S1, APOBEC3C, APOBEC3F, AQR, ARAF, ARGLU1, ARHGDIA, ARHGEF35, ARHGEF5, ARHGEF7, ARL1, ARPC5, ASNS, ASPH, ATAD3A, ATIC, ATP13A1, ATP1A1, ATP1B3, ATP2A2, ATP5F1A, ATP5F1B, ATP5F1E, ATP5IF1, ATP5MF, ATP5PO, ATP6V0A1, B4GALT5, BAG2, BANF1, BCLAF1, BDH1, BLK, BLVRB, BMS1, BMX, BOLA2, BRIX1, BTF3, BUB3, C1QBP, C1orf35, CACYBP, CAD, CALM1, CAMK2A, CAMK2D, CAMSAP3, CANX, CAPN1, CAPN2, CAPRIN1, CAPZA1, CAPZA2, CAPZB, CARM1, CAT, CAV1, CAV2, CAVIN1, CAVIN3, CBL, CBX1, CBX3, CCAR1, CCAR2, CCNY, CCP110, CCT2, CCT3, CCT4, CCT5, CCT6A, CCT7, CCT8, CD151, CD2BP2, CD44, CD59, CD9, CDC37, CDC42, CDC73, CDCP1, CDK1, CEP192, CFL1, CHAF1B, CHCHD4, CHERP, CISD1, CKB, CLIC1, CLN6, CMPK1, CNP, COQ8A, CORO1B, CORO1C, COTL1, COX4I1, COX6B1, COX6C, CP, CPT1A, CRABP2, CRIP1, CRTAP, CS, CSE1L, CSK, CSNK1A1, CSNK1A1L, CSNK1D, CSNK2A1, CSNK2B, CTNNA1, CTR9, CYC1, CYCS, DAB2IP, DAP3, DBN1, DCAF7, DCP1A, DDX18, DDX20, DDX21, DDX23, DDX24, DDX28, DDX39B, DDX46, DDX47, DDX50, DDX6, DERL1, DHX15, DHX29, DHX9, DNAAF5, DNAJA1, DNAJA2, DNAJA3, DNAJB1, DNM2, DNMT1, DOCK1, DOCK4, DOK2, DPP7, DSG1, DSG2, DSP, DUSP1, DUSP4, EBNA1BP2, ECH1, EDC3, EDC4, EEF1B2, EEF1G, EEF2, EFHD2, EFTUD2, EHD2, EIF3H, EIF4A1, EIF4A2, EIF4A3, EIF5A, ELK4, ELMO2, ELMO3, EMD, EML3, EPB41L4B, EPCAM, EPHA2, ERBIN, ERF, ERH, ERLIN1, ERRFI1, ESD, ETFB, ETV3, EZR, FAM162A, FAM3C, FANCD2, FARP2, FARSA, FARSB, FASN, FASTKD2, FAT1, FBL, FBXO2, FGF2, FGFR1, FKBP1A, FLNA, FSCN1, FTSJ3, FXR1, FXR2, G3BP1, G3BP2, G6PD, GAA, GAB1, GAB2, GAR1, GAREM1, GART, GATAD2B, GDF15, GEMIN4, GEMIN5, GIT1, GIT2, GLG1, GLYR1, GMPPA, GNAI2, GNG12, GNL3, GOT1, GPC1, GPS2, GRB10, GRB2, GRHPR, GRN, GRPEL1, GSN, GSTO1, GTF2F1, GTF2I, H1-10, H1-2, H1-3, H1-4, H2AC4, H2AJ, H2AX, H2AZ2, H2BC1, H2BC12L, H2BC3, H3-3A, H4C1, HACD3, HADHA, HADHB, HDGF, HIGD1A, HINT2, HLA-A, HLA-B, HM13, HMGB1, HMGB2, HMGB3, HMGN2, HNRNPA0, HNRNPA1, HNRNPA3, HNRNPC, HNRNPDL, HNRNPR, HOOK2, HPRT1, HPS5, HSD17B11, HSP90AA1, HSP90AB1, HSP90B1, HSPA1A, HSPA1B, HSPA4, HSPA4L, HSPA5, HSPA6, HSPA8, HSPA9, HSPB1, HSPD1, HSPE1, HSPH1, HYOU1, IARS1, IDH1, IER3IP1, IGF2BP3, IMPDH2, IPO5, IPO7, IPO8, IPO9, IQGAP1, ISG15, ITCH, ITGA3, ITPR3, ITPRID2, IVNS1ABP, KANK1, KCTD5, KDELR1, KEAP1, KHDRBS1, KIF11, KLHL27, KNL1, KRR1, KSR1, LAD1, LAMTOR3, LARS1, LBR, LCK, LDLR, LEO1, LIMA1, LLGL1, LLGL2, LMAN2, LMNA, LMNB2, LRCH1, LRPPRC, LRRK1, LUC7L2, LYN, MAGEB2, MALL, MAPK3, MAPK7, MARCKS, MARCKSL1, MAT2A, MAT2B, MCM3, MCM4, MCM7, MCU, MDH2, MEMO1, MGA, MGST1, MGST3, MOB2, MRPL10, MRPL12, MRPL17, MRPL18, MRPL2, MRPL22, MRPL32, MRPL53, MRPS12, MRPS14, MRPS15, MRPS18A, MRPS18C, MRPS2, MRPS22, MRPS23, MRPS25, MRPS26, MRPS27, MRPS31, MRPS33, MRPS5, MRPS6, MRPS7, MRPS9, MRTO4, MT-CO1, MT-CO2, MT-ND4, MTAP, MTCH1, MTCH2, MTMR14, MTNR1B, MYLK, MYLK2, MYO1B, MYO1C, MYO1D, MYO5A, MYO5C, MYO6, NAP1L1, NAT10, NCBP1, NCK1, NCK2, NDRG1, NDUFA10, NDUFC2, NDUFS2, NEDD8, NF2, NIPSNAP2, NOC2L, NOLC1, NOP2, NOP56, NOP58, NPM1, NPM3, NQO1, NT5C2, NUCLEOLIN, NUFIP2, OBSCN, OCIAD1, OSBPL8, P4HB, PABIR2, PABPC1, PABPC4, PAF1, PAFAH1B2, PAFAH1B3, PAICS, PARD3, PARD6B, PARK7, PARS2, PCBP2, PDCD4, PDLIM5, PDPK1, PEBP1, PES1, PFDN6, PFKFB3, PGAM5, PGK1, PHB1, PHB2, PHLDB3, PKP2, PKP3, PLBD2, PLEC, PLPBP, POLE, POLR2A, POLRMT, POP1, POR, PPHLN1, PPIA, PPID, PPM1B, PPP1CA, PPP2CA, PPP2R1A, PPP2R2A, PPP2R5C, PPP2R5E, PPP3CA, PPP3CB, PPP6C, PPP6R1, PRAG1, PRDX1, PRDX2, PRKACA, PRKACB, PRKAR1A, PRKAR1B, PRKCA, PRKCE, PRKCG, PRKCI, PRKCZ, PRKD1, PRKDC, PRNP, PRPF6, PRPF8, PRPS1, PRPS2, PRPSAP1, PRPSAP2, PSAT1, PSME2, PSME3, PTCD3, PTGES3, PTK2, PTK6, PTK7, PTPN1, PTPN12, PTPN6, PTPRA, PTPRF, PTS, PWP1, RAB18, RAB5C, RAC1, RAD23B, RAF1, RALY, RAN, RAP1GDS1, RARS1, RASA1, RBM17, RBM25, RBMX, RBMXL2, RCC1, RCC2, RCN1, RDH11, REEP5, RHOA, RIF1, RIOK1, RIOX2, RIPK1, RNF213, RNPEP, ROCK1, RP9, RPL22, RPL22L1, RPL4, RPS27, RPS6KA1, RRP9, RRS1, RSL1D1, RUVBL1, RUVBL2, S100A4, S100A7, SACK1H, SAFB, SART3, SCRIB, SCYL2, SDHA, SERBP1, SERPINH1, SF3B1, SF3B2, SF3B3, SFN, SGPL1, SH2B3, SH2D3C, SH3BGRL, SH3KBP1, SHC1, SKIC8, SKP1, SLAIN2, SLC16A3, SLC25A1, SLC25A10, SLC25A3, SLC25A4, SLC25A5, SLC25A6, SLC29A1, SLC35G1, SLC39A10, SLC39A7, SLC7A5, SLIRP, SMARCA5, SMN1, SMPDL3B, SNCA, SNRNP200, SNRNP40, SNRPD1, SNRPD2, SNRPE, SNRPF, SNRPG, SNX18, SORD, SQSTM1, SRC, SRSF2, SRSF6, SRSF7, SSBP1, SSR1, STIM2, STK38, STK38L, STK39, STMN1, SVIL, TARDBP, TBCD, TCF25, TCP1, TECR, TELO2, THRAP3, TIMM50, TIMM9, TJP1, TJP2, TLN1, TMCO1, TMED4, TMED5, TMEM126A, TMEM14B, TMEM14C, TMEM33, TMEM43, TMOD3, TMPO, TMSB10, TNPO1, TNS3, TOMM22, TOP1, TOR1AIP1, TPR, TRA2B, TRAF2, TRIM26, TRIM28, TRMT10C, TRUB2, TTLL12, TUBA1C, TUBA4A, TUBB, TUBB2A, TUBB4A, TUBB4B, TUBB8, TUFM, TWF1, TXNDC12, U2SURP, UBR5, UHRF1, UQCRB, UQCRC1, UQCRC2, UQCRFS1, UQCRQ, USP24, USP7, VAPA, VAPB, VARS1, VAT1, VDAC1, VDAC2, VIM, VPS29, WASL, WDR43, WNT16, WWC1, XPO1, YBX3, YES1, YWHAB, YWHAG, YWHAH, YWHAQ, YWHAZ, ZNG1A, ZYX
Column: 41467_2019_14224_MOESM9_ESM.xlsx-Rewired_interactions-Unnamed_9
Caption: rewired i.e., prey abundance was significantly different between the two PPINs at P ≤ 0.0**5**  Supplementary Data 5

Paper: PMC6981206 (part 2 of 6)
